Paper: PMC3121017
Gene lists read by software from the paper's tables and supplementary files (Rummagene). Names were converted to human gene symbols, whatever the organism studied; row order is not kept.

Column: ER2011-826784.nxml--Gene_symbol
Caption: the protein interaction network of psoriasis-related proteins using homologous interaction prediction. We separately constructed **2**  Selected hub proteins in the protein interaction network constructed from downregulatedgenesEIF1BRNPS1EGFRNINLHTTHMGB1APPRIF1PLSCR4BCL6TBPSUMO1UNC119BNCOR1UTP14C
Genes (15): APP, BCL6, EGFR, EIF1B, HMGB1, HTT, NCOR1, NINL, PLSCR4, RIF1, RNPS1, SUMO1, TBP, UNC119B, UTP14C
